Paper: PMC4053342
Source: Rummagene, which extracts columns of genes from supplementary tables. Genes are given as human symbols even where the study used another organism, and not in the table's order.

Column: pone.0097125.pdf-1-Genes
Genes (5): DDAH1, DDAH2, DDIT3, GAPDH, XBP1
